Paper: PMC2538585
Source: Rummagene, which extracts columns of genes from supplementary tables. Genes are given as human symbols even where the study used another organism, and not in the table's order.

Column: den137.nxml--Gene
Caption: Total RNA was purified using Trizol Kit (**I**)  RT–PCR and methylation-specific PCR primer sequencesOct-4H19IGF2SNRPNGNASGAPDSNRPN-MSNRPN-P
Genes (5): GAPDH GNAS IGF2 POU5F1 SNRPN
